Paper: PMC9734135
Gene lists read by software from the paper's tables and supplementary files (Rummagene). Names were converted to human gene symbols, whatever the organism studied; row order is not kept.

Column: 41467_2022_35192_MOESM5_ESM.xlsx-MDS_vs_older_healthy_adults-Supplementary_Data_File_S1_List_of_DEG_between_HSCs_from_MDS_and_older_healthy_adults
Caption: individuals and MDS patients (|Fold change (FC) | > 2; FDR < 0.05) (Fig. **S1**)  Supplementary Data file S1
Genes (553): ABHD13, ABHD2, ACAP2, ACKR1, ACSS3, ADAMTS14, ADGRB1, ADGRE5, ADIRF, ADM, AHCYL2, ALDH1L1, ALDH3B1, ALPP, ANGPT1, ANKRD18A, ANKRD18B, ANKRD20A1, ANKRD28, ANKRD37, ANKRD44, APOBEC3A, APOM, APOOL, AQP1, AQP9, AREG, ARFIP2, ARHGEF15, ARL10, ARL4C, ARMC2, ARMCX6, ARMH3, ATP5F1E, ATP5MGL, ATXN7L2, AZIN2, B4GALNT4, BACH2, BAIAP3, BHLHE40, BLCAP, BNIP1, BOD1L1, C17orf100, C19orf47, C1orf216, C1orf56, C20orf96, CA5B, CAAP1, CAPN11, CARS1, CATSPER1, CAV1, CAVIN2, CCDC142, CCDC163, CCL3, CCNH, CD2AP, CD300LF, CD3D, CD69, CDC42, CDKN1A, CEACAM3, CEBPB, CEBPD, CEP290, CEP83, CEP95, CHMP1B, CHST15, CILK1, CIMAP1B, CITED2, CITED4, CKB, CLDN5, CLEC14A, CLEC7A, CLHC1, CLU, CMTM4, CNOT6L, COG3, COL4A1, COL4A2, COL6A3, COMMD6, COX6B1, COX7C, COXFA4, CRISPLD2, CRY2, CUL4A, CXCR1, CXCR2, CXCR4, CYB561A3, CYTH4, DAAM1, DCN, DDIT3, DDIT4, DDX41, DDX59, DDX6, DIPK2A, DLK1, DLL1, DNAJB1, DPP10, DPYD, DTD2, DUSP6, DYNLT5, E2F5, EBF3, EBF4, ECE1, EFEMP2, EHD3, ELAPOR1, ELN, EMD, ENC1, ENPP4, EPAS1, EPHX1, ERBIN, EREG, ESF1, ETAA1, ETS1, ETV3, FAM171B, FAM24B, FAM76A, FBLN5, FBXO15, FBXO36, FBXO43, FCGR2A, FCGR3A, FCMR, FERMT2, FEZ2, FFAR2, FGD3, FGFBP2, FGL2, FITM1, FN1, FOS, FOXC1, FOXP4, FSIP2, FUCA2, FURIN, FYB1, G0S2, GADD45A, GALC, GALNT7, GARIN2, GIMAP1, GIMAP4, GIMAP6, GIMAP7, GK, GNAI1, GOPC, GP6, GPCPD1, GTF2A1, GTPBP8, H1-10, H1-2, H2AC11, H2AC13, H2AC14, H2AC21, H2AC8, H2BC12, H2BC5, H4C3, HACE1, HARBI1, HBA1, HBA2, HBEGF, HBG2, HBQ1, HERC5, HFE, HILPDA, HMOX1, HSPA14, HSPA1A, HSPA1B, HSPH1, IFI44L, IFIT2, IGF2R, IGFLR1, IKZF2, IKZF3, IL32, ILKAP, INCENP, INPP4B, INPP5F, IRF2, IRGQ, IRS2, ITGA5, ITGAL, ITGAX, ITGB8, ITPR2, KAT2B, KBTBD7, KCNA3, KCNJ15, KCNK5, KEL, KIFC3, KLF11, KLF12, KLHDC7B, KMT5B, KRTCAP3, LAMA4, LDAF1, LILRB1, LILRB3, LMBR1, LMNB1, LOC102724197, LOXL1, LRG1, LRRC25, LRRC26, LRRC75A, LTB, LY6G6D, LY6G6F-LY6G6D, MAGI3, MAL, MAMDC2, MAP2K1, MAP3K8, MARCKS, MBLAC2, MC1R, MED9, MEX3B, MFSD6, MGAM, MIS18BP1, MMP25, MNDA, MORN4, MOSMO, MPP7, MRPL22, MSRB1, MST1R, MT-ND3, MTRF1L, MTSS2, MYO1F, MYOF, MYT1, NAMPT, NANOG, NAPB, NBEA, NBN, NCF1, NDST3, NDUFA1, NDUFB4, NDUFS4, NDUFS5, NEU1, NFIL3, NLRP3, NME2, NME8, NOG, NOSTRIN, NPC2, NR3C1, NR4A1, NRIP1, NRN1, NUFIP2, OPLAH, ORC1, OST4, OVGP1, P2RY13, PACSIN2, PAG1, PARG, PARP12, PCED1B, PCIF1, PCTP, PDE4B, PDGFA, PDGFB, PDGFC, PDZK1IP1, PFKFB3, PHF1, PHKG1, PHOSPHO1, PHOSPHO2, PHRF1, PI16, PIERCE2, PIGV, PIK3R3, PILRA, PIP4K2C, PLAUR, PLCB1, PLEK, PLEKHF1, PLEKHG3, PLOD2, PLPP1, PLVAP, PLXNC1, PNMA3, POGLUT2, POLR2J3, POLR3G, PPIAL4C, PPIAL4G, PPP1R16B, PPP1R3B, PRAME, PRC1, PRDM1, PRKAB1, PRR36, PRRG3, PRSS27, PSAT1, PTGER2, PTGER4, PTH2R, PTPN11, PTPRK, PWWP2A, PXMP4, R3HCC1L, RAB15, RAB27B, RAB6A, RASIP1, RBBP9, RBL2, RBM27, RBX1, RC3H1, RDH5, RELA, RESF1, RGS1, RGS2, RHBDF1, RHEX, RHOBTB1, RNF181, ROPN1L, RPL17, RPL23, RPL27, RPL30, RPL31, RPL32, RPL35A, RPL36A, RPL36AL, RPL37A, RPL38, RPL41, RPS10, RPS13, RPS20, RPS23, RPS25, RPS27, RPS29, RPS6KL1, RRAGB, RSAD1, RUFY3, S100A4, SACK1D, SAMD13, SASH1, SCAMP5, SCIMP, SCML4, SEMA3C, SERINC5, SERPINA1, SERPINE1, SESN3, SETD4, SF3A2, SF3A3, SF3B6, SFXN3, SGK1, SH2D1A, SH3TC1, SIK1, SIRPB1, SLA, SLC11A1, SLC15A3, SLC18A2, SLC25A24, SLC25A38, SLC26A11, SLC2A3, SLC2A4, SLC30A1, SLC35B2, SLC40A1, SMARCA5, SMARCD3, SMG1, SMIM30, SNAI3, SNORC, SNRPE, SNX7, SOCS1, SOD2, SORT1, SP140, SPACA9, SPAG16, SPARCL1, SPATA32, SPEG, SPIRE2, SPRY1, SREBF1, SRGN, ST3GAL5, ST3GAL6, STEAP4, STRN, STXBP3, STYK1, SULF2, SUMO4, SYNGR3, TAOK1, TASL, TATDN2, TBC1D25, TEP1, TFEB, TGFBR3, THBD, THBS4, THNSL1, TIGD1, TIMM23B, TIPARP, TLR4, TLR6, TMEM154, TMEM258, TMEM71, TMOD3, TMT1A, TNFAIP1, TNFAIP3, TNFRSF10C, TNXB, TOMM7, TP53I11, TPPP3, TPST1, TRAF4, TREM1, TRIM54, TRIM62, TRMT9B, TSC22D1, TSGA10IP, TSHZ1, TSPAN2, TTPAL, TUT7, TXNDC15, UCHL1, UNC5B, UQCRB, UQCRH, UQCRHL, USP21, UST, VCL, VN1R1, VNN2, WDR45B, WEE1, XKR5, XXYLT1, YY2, ZAP70, ZBTB1, ZC3H6, ZDHHC14, ZDHHC21, ZFP36, ZFP64, ZKSCAN5, ZNF101, ZNF140, ZNF217, ZNF235, ZNF257, ZNF302, ZNF443, ZNF470, ZNF497, ZNF512, ZNF565, ZNF597, ZNF599, ZNF660, ZNF675, ZNF84, ZNF880, ZNF90, ZSCAN12, ZSCAN18, ZSWIM6

Column: 41467_2022_35192_MOESM5_ESM.xlsx-MDS_vs_young_heathy_adults-Supplementary_Data_File_S1_List_of_DEG_between_HSCs_from_MDS_patients_and_young_healthy_adults
Caption: individuals and MDS patients (|Fold change (FC) | > 2; FDR < 0.05) (Fig. **S1**)  Supplementary Data file S1
Genes (611): ABCA1, ABI3BP, ACE, ACKR1, ACTA2, ACTN2, ADA2, ADAMTS7, ADARB2, ADCY4, ADGRB1, AIRE, ALDH1L1, ALDH3B1, ALKAL2, ALPK3, ALPP, ALS2CL, ANKHD1-EIF4EBP3, ANKRD65, ANXA3, APBA2, APBB1IP, APOBEC3H, APOL4, ARAP3, ARHGEF37, ARNT2, ARTN, ASB3, ASF1B, ATAD3C, ATF3, ATN1, B4GALT5, BACH2, BAG3, BBC3, BCAM, BCL3, BIRC2, BLK, BLM, BLNK, BLTP3B, BLVRB, BMP6, BRCA1, BRI3BP, BRIP1, BTG2, BTG3, C16orf54, C17orf100, C1QTNF4, C1orf226, C21orf91, CALHM6, CAPN11, CAV2, CAVIN3, CCL3, CCNL1, CCNP, CD151, CD22, CD48, CD6, CD9, CDADC1, CDC25C, CDC42, CDC42BPB, CDH1, CDH4, CDH7, CDH9, CDKN1C, CDKN2D, CEBPD, CELF5, CENPE, CEP170B, CHIC2, CHRNE, CIMAP1B, CISH, CITED4, CKB, CLCN1, CLEC3B, CLK1, CLU, CMTM5, CNIH3, COG3, COL14A1, COL1A1, COL6A2, COL9A3, COX7A1, CPA3, CPLX1, CR1L, CRABP1, CRABP2, CRACR2B, CREB5, CREBRF, CRIP2, CRYBG1, CSAG2, CSAG3, CSRNP1, CUEDC1, CXCR4, CYB561, DCAF12, DCN, DDIT3, DDX6, DEGS2, DEPP1, DHPS, DHTKD1, DLK1, DMRTC1, DMRTC1B, DMTN, DNTT, DOCK3, DOK5, DRAP1, DRC3, DUSP15, DUSP2, DUSP5, DUSP6, EBF4, ECRG4, EFCC1, EFEMP2, EID3, EIF1B, EIF4EBP3, ELAVL4, ELN, EPHX1, EPS8, ERF, ESAM, ETV7, EVC2, EVPL, F12, FAM111B, FAM124B, FAM181B, FAM209B, FAM24B, FAM3B, FBXO43, FBXO5, FCGR3B, FCMR, FGL2, FHL3, FIGN, FKBP10, FNIP1, FOS, FOSL1, FOXI2, FOXN2, FOXP4, FREM1, FSIP2, FURIN, FUT7, GABARAPL1, GABBR1, GADD45B, GADD45G, GALNT7, GARIN2, GCNT1, GGT1, GGTLC1, GIMAP4, GIMAP7, GINS1, GK, GNG5, GOLT1A, GP9, GPA33, GPM6A, GPR161, GPR3, GPRASP1, GSTM3, GTF2A1, GTSE1, H1-2, H2AC11, H2AC12, H2AC13, H2AC14, H2AC16, H2AC8, H2BC11, H2BC12, H2BC12L, H2BC15, H2BC17, H2BC18, H2BC21, H2BC3, H2BC5, H4C1, H4C5, HBA1, HBA2, HBB, HBG1, HBG2, HDAC9, HECA, HELLS, HES4, HFE, HIF3A, HINT2, HMGA2, HOXB2, HOXB5, HOXB6, HPGDS, HSD17B1, HSD17B14, HSD3B7, HSPA5, HTRA3, ICMT, ID1, ID2, ID3, IER2, IER3, IER5, IFI27, IFI44, IFI44L, IFI6, IFITM1, IGLL1, IKZF2, IKZF5, IL17RA, IL1B, IL1R1, INAFM2, INCENP, INSIG1, IQSEC3, IRAG1, IRF1, IRF2, IRF8, IRF9, IRGQ, ITGA5, ITGAL, ITGB4, ITPRIPL1, JAG2, JAKMIP2, JCHAIN, JMJD6, JUN, JUNB, KANK3, KAZALD1, KCNA3, KCNE5, KCNG2, KCNIP2, KCNK7, KCNQ2, KDM7A, KIF23, KIFC3, KLF10, KLF11, KLF6, KLF9, KRABD1, KRT18, KRT8, KRTCAP2, LAMA2, LARP6, LDHD, LGALSL, LIMS2, LMNB1, LMTK1, LOXL1, LOXL4, LRP2BP, LRRC2, LY6G6D, LY6G6F-LY6G6D, LY9, LYSMD3, LZTS3, MAF, MAGIX, MAL, MAP1LC3A, MAP2K4, MATN4, MCM4, MDK, MEX3C, MGAT4A, MKI67, MMEL1, MMP14, MMP2, MPIG6B, MPO, MS4A3, MST1R, MT1F, MTRF1L, MTSS2, MX1, MXD1, MYADM, MYL9, MYLK, MYO15A, MYO1C, MZB1, NBL1, NCS1, NDUFA13, NDUFA7, NEDD4L, NFIB, NFKB2, NFKBIA, NFKBIB, NFKBIE, NHSL2, NIBAN3, NME2, NOG, NOS1AP, NRBP2, NRG2, NRIP1, NUPR2, NXF3, OSBP2, OSGIN2, OTUD1, OVGP1, P2RY8, PAG1, PALB2, PAPOLG, PAQR4, PCDHGB7, PCIF1, PCNA, PDE4B, PDLIM4, PDZK1IP1, PELI1, PEX39, PF4, PGLYRP2, PGM5, PGR, PHF1, PHKG1, PHLDA2, PIK3R3, PLA2G4C, PLAC8, PLEC, PLEKHB1, PLXNC1, PMAIP1, PMM2, PNMA3, PNMT, PNPLA2, POGLUT1, POGLUT2, POLR1B, POU2AF1, PPARD, PPAT, PPM1N, PPP1R13L, PPP1R16B, PRAG1, PRAME, PRKDC, PRR16, PRR36, PRR7, PRRT1, PRSS2, PRSS21, PSD, PSMB10, PTCH2, PTGER4, PTGS1, PTP4A3, PTPRD, PTPRK, PTPRN2, PYDC1, QPCT, QSER1, RAB11FIP5, RAB33B, RAB6B, RAB7B, RALGDS, RARA, RASA4B, RBBP9, RBFOX1, RBM11, RELB, REM2, RGMA, RGS16, RGS9, RHEX, RHOB, RIMBP3, RIMBP3B, RIMBP3C, RIPK2, RMI1, RNASE2, RNASE3, RND2, RNF103, RNF11, RNF166, ROR2, RORA, RPL10L, RPL17, RPP21, RPS24, RPS6KA2, RPS6KL1, RTN4R, RUFY4, RWDD3, S100A13, S100A6, SAT1, SBDS, SCIMP, SCN1B, SDK2, SELENOM, SELP, SEMA3F, SERPINE1, SERPINF1, SERTAD1, SEZ6L2, SFXN3, SGK1, SH2D1A, SH3D19, SH3RF1, SHANK2, SHC2, SHE, SHISA4, SHQ1, SINHCAF, SIRAL2, SIT1, SKI, SKIL, SKP2, SLC35B4, SLC39A1, SLC45A3, SLC7A11, SLITRK5, SMAD6, SMAD7, SMARCD3, SMC1A, SMC1B, SMCO4, SMIM1, SMIM3, SMOX, SNED1, SNORC, SOCS1, SOX15, SOX18, SPAST, SPATA1, SPEG, SPMIP8, SPR, SRRM3, ST3GAL6, STAB1, STAC, STAR, STEAP2, STK17A, STOX2, STRC, SUCNR1, SYNC, TAGLN, TAMALIN, TASL, TBC1D16, TBCC, TCAP, TCEA3, TCEAL2, TDRD10, TDRD9, TFE3, TGFB1, TGM1, THNSL1, TMEM102, TMEM130, TMEM140, TMEM167B, TMEM41B, TMEM8B, TMPO, TMTC3, TNFRSF12A, TNFRSF4, TNFRSF8, TNNT1, TNS2, TNXB, TOMM5, TOP2A, TP53INP2, TRIB1, TRIP10, TRMT9B, TSC22D2, TSGA10IP, TSHZ1, TSPOAP1, TSPYL2, TST, TUSC3, TVP23A, TXNIP, TYMS, UAP1L1, UBALD2, UBASH3B, UBTD2, UCHL1, UHRF1, UNC5B, UNG, UPP1, USP12, VASH1, VPREB1, VPREB3, VSIG10L, VSIG8, VWF, WASHC1, WEE1, WFDC2, WWC3, YOD1, ZAP70, ZBTB21, ZBTB34, ZC3H12A, ZFAND2A, ZFAND5, ZNF253, ZNF28, ZNF423, ZNF467, ZNF608, ZNF821

Column: 41467_2022_35192_MOESM5_ESM.xlsx-Healthy_older_vs_young_adults-Supplementary_Data_File_S1_List_of_DEG_between_HSCs_from_healthy_older_and_young_adults
Caption: individuals and MDS patients (|Fold change (FC) | > 2; FDR < 0.05) (Fig. **S1**)  Supplementary Data file S1
Genes (503): A2M, ABI3BP, ABTB1, ACKR1, ADA2, ADAM33, ADAMTS14, ADCY4, ADGRG3, ADIRF, ADM, AFF4, AKAP17A, AKAP19, ALPL, ALS2CL, ANK1, ANKRD28, ANKRD40, ANXA3, APOBEC3A, APOL4, APOM, AQP1, AQP9, ARAP3, ARHGEF15, ARMC2, ARRDC2, ARTN, ATP5F1E, ATP5MGL, AZIN2, BAG3, BAIAP2, BAIAP3, BBC3, BCAR1, BHLHE40, BIRC2, BIRC3, BLNK, BLTP1, BTBD10, BTG1, BTG2, C1QTNF12, C1S, C1orf56, C1orf74, C3orf80, CA4, CALD1, CAV1, CAVIN2, CAVIN3, CBX7, CCDC15, CCL3L1, CCNH, CD22, CD69, CD70, CDC14B, CDK2, CDKN1A, CDKN1C, CEACAM3, CEBPA, CEBPB, CENPF, CH25H, CHI3L1, CHMP1B, CITED2, CKLF, CLCN1, CLEC14A, CLEC2B, CLEC3B, CLNK, CLSPN, CMTM2, CNIH3, CNPY4, COA7, COL1A1, COL4A1, COL4A2, COL6A2, COL6A3, COXFA4, CPPED1, CRABP2, CREB5, CRIP2, CRISP3, CRY2, CSRNP1, CTNNB1, CTPS1, CTSK, CXCL1, CXCL16, CXCR1, CXCR2, CXCR4, CYP27A1, CYP4F2, DBI, DDIT4, DDT, DDX59, DEPP1, DERL3, DLL1, DMWD, DNAJB1, DNAJB6, DOLPP1, DSN1, DUSP10, DUSP15, DUSP2, ECE1, EDC3, EDEM2, EID3, EIF4EBP3, ELANE, ELAPOR1, ELAVL4, ELL2, EMC1, EMCN, EPAS1, EPN2, EPS8, EPX, ERC1, ETV3, EXO5, FABP5, FAM124B, FAM171A2, FAM177A1, FAM181B, FBXO36, FBXO46, FCGR2A, FCGR3A, FCGR3B, FEN1, FERMT2, FFAR2, FGFBP2, FIGN, FLT1, FN1, FOXC1, FUCA2, FYB1, FZD4, G0S2, GABARAPL1, GADD45A, GADD45B, GADD45G, GARIN1A, GAS2L1, GFPT1, GIMAP1, GINS1, GLT1D1, GOLGA6L4, GPRC5C, GRPEL2, H2BC15, HABP4, HAMP, HAPSTR1, HARBI1, HBA1, HBA2, HBB, HBEGF, HECA, HES1, HNRNPLL, HOXB2, HOXB6, HSPA1A, HSPA1B, HSPH1, ID1, ID2, ID3, IER2, IER3, IER5, IFI27, IFIT2, IFRD1, IGFBP5, IGLL1, IL11RA, IL1R1, IL1R2, IL6ST, INAFM2, INPP4B, INTS6, INTS9, IPMK, IQSEC3, IRAK3, IRF1, IRF9, IRS2, ITGAX, ITGB4, ITGB8, JMJD6, JUNB, KANK3, KBTBD2, KCNG2, KCNJ15, KCTD1, KDM3A, KLF10, KLF13, KLF2, KLF9, KLHL15, LAG3, LAMA4, LDAF1, LENG9, LGALS3, LGALSL, LILRB4, LIMCH1, LIMS2, LMBR1, LMNA, LOC122539214, LRG1, LRRC25, LRRC26, MAFF, MAK, MAP3K6, MAP3K8, MARCKS, MCM10, MCM2, MCM4, MEX3B, MGAM, MIDN, MMP25, MNAT1, MNDA, MORN4, MPO, MSRB1, MYBL2, MYL4, MYOF, MZB1, NAF1, NAMPT, NCAPD2, NCF1, NDRG4, NDST3, NEDD4L, NEFH, NEK2, NES, NFIL3, NFKBIA, NME8, NNMT, NOSTRIN, NOTCH4, NPW, NR4A1, NUPR2, OASL, ORC1, OST4, PBDC1, PCDH17, PDE2A, PDE4D, PDGFA, PDGFB, PDGFC, PDK3, PDZK1IP1, PELI1, PFAS, PFKFB3, PGM5, PHLDA2, PHLDB2, PHOSPHO1, PI16, PI3, PICALM, PIK3IP1, PILRA, PIM3, PIP4K2C, PLAUR, PLD2, PLEKHF1, PLEKHG3, PLK3, PLPP1, PLVAP, PNMT, POFUT3, POLR2D, POU2AF1, PPIF, PPP1R3B, PRAME, PRR7, PRRG2, PRRG3, PRSS2, PRSS23, PSAT1, PSMC3IP, PTGS2, PTH2R, PTHLH, PTPRN2, QPCT, RAB11FIP5, RAB21, RAB5A, RAB7B, RADIL, RAMP3, RAP2A, RAPGEF3, RAPGEFL1, RASGRP4, RASIP1, RBIS, RBL2, RBM38, RBX1, REM2, RFC3, RGS16, RILPL2, RIPK2, RNASE1, RND1, RNF146, RNF217, RORA, RPL27, RPS13, RPS29, RRAGB, RSRC1, S100A10, S100P, SACK1D, SAMD13, SARAF, SAT1, SCN1B, SDE2, SEC14L1, SECTM1, SELENBP1, SELENOM, SEMA3F, SERPINB10, SERTAD1, SESN3, SH3RF1, SHD, SHISA4, SIK1, SIRAL2, SKI, SKIL, SLC11A1, SLC15A3, SLC16A10, SLC1A6, SLC26A11, SLC2A14, SLC2A3, SLC30A1, SLC35B2, SLC7A11, SLFN13, SMAD7, SMIM10L2B, SMIM3, SMYD2, SOCS1, SOD2, SORT1, SOX18, SP1, SPACA9, SPARCL1, SPIRE2, SS18L2, STEAP2, STEAP4, STK17A, STXBP4, STXBP5, SUCNR1, SYNGR3, SYP, TAB2, TACSTD2, TAGLN, TAMALIN, TATDN2, TBC1D19, TCAP, TCF19, TDRD1, TDRP, TFAP4, TFEB, TGFBR3, TIPARP, TM9SF3, TMEM106C, TMEM258, TMEM71, TNFAIP3, TNFRSF10C, TNFRSF13C, TNFRSF4, TNFSF9, TNS2, TNXB, TOB1, TP53, TP53INP1, TPPP3, TREM1, TSC22D2, TSPAN5, TSPOAP1, TSPYL2, TTYH3, TUBA4A, UBE2T, UCK2, UHRF1, UNG, UPP1, UQCRH, UQCRHL, URB2, USP12, USP13, UST, VEGFA, VNN2, VSIG8, VWA1, VWF, WDFY3, WDR45B, XRCC2, YOD1, YPEL5, ZBTB1, ZC3H12A, ZFAND5, ZFP36, ZFP36L1, ZFY, ZNF12, ZNF140, ZNF174, ZNF232, ZNF45, ZNF468, ZNF497, ZNF512, ZNF587B, ZNF597, ZNF660, ZNF684, ZNF90

Column: 41467_2022_35192_MOESM6_ESM.xlsx-Sheet_1-Supplementary_Data_File_S2_List_of_genes_per_cluster
Caption: healthy older adults and MDS patients (C7, C8) (Fig. 1f and Supplementary Data file **S2**)  Supplementary Data file S2
Genes (196): ADM, AGPAT4, AIFM3, ALS2CL, AMY2A, ANKRD35, ANXA2R, APBA2, APOL4, ARAP3, ARNT2, BBC3, BEST1, BIRC3, BRPF3, BST2, CACNA1A, CAV2, CBX7, CCT4, CD151, CDC42, CELF5, CEMIP2, CHIC1, CHIC2, CLCN1, CLEC3B, CLN8, CNIH3, COL1A1, COL6A2, COX7A1, CRABP2, CRACR2B, DCHS1, DDO, DEDD2, DEPP1, DMRTC1, DMRTC1B, DOCK3, DYNLT2, EHBP1L1, EID3, ELL2, EPS8, ERN1, ETNK2, ETV7, EVPL, FAM124B, FAM177A1, FAM177B, FAM181B, FBP1, FIGN, FKBP10, FKBP1B, GABARAPL1, GOLGA6L10, GOLGA6L4, GOLGA6L9, GPRC5C, GSTM3, H2BC12, H2BC12L, H3C10, HAUS3, HBA1, HBA2, HECA, HES1, HNRNPLL, HSBP1L1, ID1, ID3, IFIT2, IKZF5, IL1R1, INTS6, IRF9, ITPRIP, JMJD6, KCNK7, KLHL15, KLHL2, KRT8, LDHD, LENG9, LGALSL, LIMCH1, LOC102724334, LRP10, LYSMD3, MAF, MAP1LC3A, MAP3K7CL, MFAP3L, MT1G, MYL9, N4BP2L1, NECAP1, NEDD4L, NFKBIL1, NOD2, NRG2, NTN5, OSGIN2, PATL2, PCDH17, PCOLCE, PDE4D, PDK3, PDZK1IP1, PERP, PGLYRP2, PGM5, PHLDA2, PHLDA3, PIK3CB, PLD2, PLEKHA4, PPM1D, PPM1N, PPP1R3F, PRDM5, PRR16, PRR7, PSD, PTP4A3, PTPRN2, RAB24, RAB5A, RABGEF1, RAPGEF3, RBM11, RBM33, RELB, RHD, RIPK2, RND1, RNF146, RORA, RPS6KA2, SAT2, SELENOM, SEPTIN8, SERTAD1, SEZ6L2, SH2D2A, SH3D19, SHC2, SHE, SHISA4, SIAH2, SKI, SKIL, SLC67A1, SMOX, SOX15, SPR, SRCAP, STOX2, STXBP5, SYNJ2, SYP, TCEAL2, TDRP, TLCD5, TMEM140, TMEM8B, TNFRSF10D, TNFSF9, TOB1, TPRG1L, TRAPPC5, TRIB1, TRIM39, TRIP10, TSGA10IP, TUBB4A, TUBG2, UAP1, UAP1L1, UBE2F, UBXN6, UCHL1, UST, YOD1, ZNF358, ZNF394, ZNF534, ZNF641, ZNF821, ZNF865

Column: 41467_2022_35192_MOESM6_ESM.xlsx-Sheet_1-Unnamed_1
Caption: healthy older adults and MDS patients (C7, C8) (Fig. 1f and Supplementary Data file **S2**)  Supplementary Data file S2
Genes (127): ACP5, ADA, ANKRD40, APEX1, AQR, ATP13A1, ATP5MC1, BBX, BRCA1, BRCA2, C2, CBX5, CCP110, CDCA5, CDT1, CEBPZ, CENPF, CEP78, CHEK1, CLNS1A, CMTM3, COPB2, CTDNEP1, DDX11, DERL3, DHX9, DOCK2, DSN1, DYNC1I2, EIF2S1, EIF4A3, ELP5, ERC1, ERH, FABP5, FANCG, FBXO46, FEN1, GINS1, GINS2, GMNN, GNPTAB, H2AZ1, HENMT1, HMGB2, HPF1, IDH2, IMPDH2, INTS9, IQCB1, ITPRIPL1, KCNQ5, KEAP1, LMBR1, LMNB2, LRRC41, MCM2, MCM3, MCM6, MDH2, MIS18A, MKI67, MNAT1, MRPS2, MTA1, MYBL2, NCAPD2, NCAPH, NEFH, NLN, NOL8, NR2C2AP, NRDE2, NSUN5, NUCB2, ODC1, ORC1, PANK4, PCNA, PHB2, PIK3R1, POLD2, POLE, PPIB, PREB, PRR11, PSMB5, PTBP1, QTRT2, RAB8A, RANBP1, RBM15B, RBM3, RFC2, RFC3, RNF126, SAPCD2, SCAMP2, SKP2, SLC25A40, SLC75A1, SPC25, SPCS3, SPG11, SRFBP1, SSRP1, ST3GAL2, TCF19, TGS1, THAP7, THOP1, TMEM106C, TPGS2, TRAP1, TRMT2A, TSNAX, TTYH3, TUBB, TYMS, UBE2M, UCK2, UCKL1, UNG, URB2, VTA1, ZNF24, ZNF511

Column: 41467_2022_35192_MOESM6_ESM.xlsx-Sheet_1-Unnamed_2
Caption: healthy older adults and MDS patients (C7, C8) (Fig. 1f and Supplementary Data file **S2**)  Supplementary Data file S2
Genes (87): AIG1, ALDH3B1, ALPP, ARFIP2, ARHGEF9, ARMH3, BAG1, BCL2L2, BRF1, BTG3, C19orf47, C3, CACUL1, CAPN10, CDH4, CEP95, CFAP70, CKB, COG3, COQ6, CUL4A, DCUN1D4, DDA1, DDIT3, DDX24, DDX6, DEGS2, EBF4, EPN1, ERV3-1, FBXO7, FBXW4, FSCN1, GRINA, GSK3A, HARBI1, ILKAP, INPP5F, IRGQ, KANSL2, MAP7D1, MED9, METTL3, MTRF1L, MXD1, NAPB, NFKBIB, NHLRC2, NOL11, PARP12, PARP6, PCNX2, PDRG1, PFDN2, PHF1, PNPLA7, POLR1D, POLR2J3, POLR3F, PRKAB1, RAB11FIP2, RAB5C, RBM48, RELA, RNF10, RNF103, SERTAD2, SETD4, SFXN3, SLC35B2, SMARCD3, SRRT, ST6GALNAC4, SVIP, TAF5L, TAPT1, TBC1D25, TFE3, TMEM167B, TNNT1, UBR2, YKT6, ZDHHC14, ZFPL1, ZNF219, ZSCAN12, ZSWIM8

Column: 41467_2022_35192_MOESM6_ESM.xlsx-Sheet_1-Unnamed_3
Caption: healthy older adults and MDS patients (C7, C8) (Fig. 1f and Supplementary Data file **S2**)  Supplementary Data file S2
Genes (78): ABHD2, ACAP2, ADNP, AFF1, ANKRD36C, APPL1, ATXN2, BCL7A, BIRC6, BRD3, C4A, CAAP1, CAT, CCDC88A, CNTRL, CTCF, CYBC1, DFFA, DOCK8, ENO1, FBXO42, FCMR, FLT3, FNBP1, GK, GRB2, IMPA2, KAT6B, KLF6, LRCH3, MACF1, MAML3, MARCKSL1, MTF2, MYADM, NFATC2IP, NSD2, ORAI2, P2RY8, PCM1, PDE4B, PHF20, PLEK, PLEKHB2, POLG, PPP3CA, PRKDC, PRSS2, PSD4, PTPN11, RAC2, RBM6, REV3L, RHOH, SETX, SFXN1, SMARCA5, SPINK2, ST3GAL5, ST8SIA6, TCF20, THRAP3, TM9SF4, TMPO, TNRC18, TPM4, TRIP11, TTC3, UBTF, UQCC1, USP34, VCL, VPS13C, WDR82, YWHAB, ZKSCAN1, ZNF43, ZNRF1

Column: 41467_2022_35192_MOESM6_ESM.xlsx-Sheet_1-Unnamed_4
Caption: healthy older adults and MDS patients (C7, C8) (Fig. 1f and Supplementary Data file **S2**)  Supplementary Data file S2
Genes (176): ABHD4, ABI3BP, ACE, ADGRB1, AKAP19, AKIP1, ALDH1L1, ANKRD65, ANXA3, ARHGEF37, ARL4D, ATN1, BAG3, BAIAP2L2, BHLHE41, C1orf226, C2orf69, C5, CALHM6, CARNS1, CCNL1, CCNP, CD9, CDC42BPB, CHRNE, CLK3, CLU, CMTM5, COL9A3, CREB5, CSAG2, CSAG3, CSRP1, CUBN, CUEDC1, CYP4F22, DCLK2, DHPS, DLK1, DLL3, DYNLL2, EFEMP2, EIF4EBP3, ELN, ESAM, EVA1C, EVC2, EXOC8, FAM120AOS, FAM24B, FIS1, FOXO4, FOXP4, GABBR1, GFOD1, GGT1, GP9, GRPEL2, H2AC12, H2AC13, H2AC14, H2AC16, H2AC8, H2BC11, H2BC15, H2BC17, H4C5, HBG1, HBG2, HFE, HINT2, HOXB5, HSD17B1, HSD3B7, HTRA3, HYKK, HYPK, IFI44L, IQSEC3, IRAG1, IRF1, KCNIP2, KCNK5, KIFC3, KLHL35, KRT18, KRTCAP2, LOXL1, LRP2BP, LY6G5C, MAGIX, MAL, MAST1, MINK1, MIXL1, MMP2, MPP3, MPPED2, MROH7, MT1F, MTSS2, NDUFA13, NDUFA7, NFKB2, NME2, NME8, OVGP1, PARP16, PDE1B, PDE1C, PHLDB1, PLEKHB1, PLPPR2, PNMA3, PNMT, PNPLA2, PPIAP40, PPIAP59, PPID, PPP1R13L, PRKAB2, PSMD9, PTCH2, PTPRK, PTX3, RAB11FIP5, RAB33B, RAB6B, RASA4B, RGS9, RND2, RPL17, RPP21, RSBN1, SERPINF1, SH3GLB1, SH3RF1, SHANK2, SLC2A9, SLC35D2, SLC9A8, SLU7, SNED1, SNRPN, SNX32, SOX18, SPATA1, SPEG, SPMIP6, SPMIP8, ST7, STEAP2, STRC, TAFA2, TAGLN, TAL1, TBCC, TDRD10, TESMIN, TGFB1, TMEM130, TMEM219, TRAF6, TSPAN33, TSPYL2, TUSC3, UBXN1, UNC5B, VWF, WASHC1, WDFY1, ZC3H12A, ZNF202, ZNF222, ZNF467, ZNF684

Column: 41467_2022_35192_MOESM6_ESM.xlsx-Sheet_1-Unnamed_5
Caption: healthy older adults and MDS patients (C7, C8) (Fig. 1f and Supplementary Data file **S2**)  Supplementary Data file S2
Genes (203): AAR2, ABCC1, ABRACL, ACLY, ACTB, ADA2, AGPAT5, AHCYL2, AHSA1, ANAPC7, APBB1IP, APOBR, ARFRP1, ARL11, ASF1B, B3GALT6, B4GALT5, BAHCC1, BLOC1S5, BRI3BP, BUB3, C16orf54, C1GALT1, C1QTNF4, C21orf58, C6, CALR, CAMKK2, CBL, CBX1, CD58, CDK6, CEBPA, CHCHD1, CHMP7, CHST12, CKAP5, COA3, COLGALT1, COMMD5, CORO1A, CPSF2, CRYBG1, CTBP1, CTR9, CYB561D2, DACH1, DCAF12, DCAF7, DDX28, DDX56, DGCR8, DHTKD1, DNMT1, DNTT, DUSP7, DYNLL1, EMC1, EXOSC3, FAM216A, FAM32A, FAM78A, FANCA, FLII, GCA, GCNT1, GLYR1, GNAI1, GPANK1, H3-3A, HCST, HDAC9, HELLS, HMGA1, HMGB1, HNRNPAB, HNRNPF, HSH2D, HSPA8, ICMT, IDH1, IGLL1, IL17RA, IL1B, IL6R, IMP3, INTS15, IRF2, ISYNA1, ITGAL, ITGB1, ITGB2, JAKMIP2, JPT2, KDM1B, KHSRP, KLHL21, KLHL23, KNOP1, LARP1, LAT2, LMNB1, LOC102724159, LRRC8D, LSP1, LUC7L3, MAP2K4, MAT2B, MAZ, MBD4, MCM4, MCM5, MCM7, MPO, MRI1, MRPS26, MRTO4, MYC, MZB1, NASP, NAT10, NDUFS1, NFIC, NOP56, NREP, NUP210, NUP62, P4HB, PAG1, PAQR4, PCNX4, PECAM1, PGAM1, PHAX, PLAC8, PLXND1, POGLUT2, POGLUT3, POLR3K, PPP1CA, PRPF4, PTPRD, PWP2, RAP1GAP2, RCC2, RHEX, RIMBP3C, RPUSD3, RTN4R, RUNDC1, RUVBL1, SAC3D1, SDHA, SELPLG, SEMA4D, SERPINH1, SHQ1, SINHCAF, SLC25A6, SLC2A4RG, SLC38A10, SLC45A3, SLFN11, SMC1A, SMC3, SMC5, SNX1, SPAST, SPN, SRP54, ST3GAL6, SYNGR2, TBC1D14, TEX30, TFAM, THNSL1, TIMELESS, TM9SF2, TMEM102, TMEM43, TNFRSF1A, TONSL, TOP1, TOP3A, TRIM47, TRMT13, TRUB2, TXNRD1, UBASH3B, UBE2O, UHRF1, UMPS, URB1, USP10, VKORC1L1, VPREB1, WDR73, WEE1, XRCC2, YDJC, ZMYND19, ZNF28, ZNF623

Column: 41467_2022_35192_MOESM6_ESM.xlsx-Sheet_1-Unnamed_6
Caption: healthy older adults and MDS patients (C7, C8) (Fig. 1f and Supplementary Data file **S2**)  Supplementary Data file S2
Genes (271): A2M, ACAA1, ACKR1, ADAM33, ADAMTS13, ADCY4, ADGRE5, ADIRF, AFF4, ALPL, ANGPT1, ANKRD13A, ANKS1A, AP3D1, API5, APLNR, APOL6, AQP1, AQP9, ARHGAP45, ATG9B, AZIN2, BAIAP2, BAIAP3, BHLHE40, BICD2, BIRC7, BORCS5, BTNL9, C11orf96, C17orf67, C1orf74, C7, CALD1, CAV1, CAVIN2, CAVIN3, CCDC12, CCDC142, CCDC85B, CCL3, CCL3L1, CCL3L3, CCL4L2, CD69, CD8A, CDC14B, CDKN1A, CDKN1C, CEBPB, CEBPD, CENATAC, CEP83, CNOT6L, COL4A1, COL4A2, COL6A1, COL6A3, COX4I1, CREG1, CRIP2, CSRNP1, CXCL16, CXCR1, CXCR2, CXCR4, CYP27A1, DDAH2, DDIT4, DDT, DHRS7B, DLL1, DNAJB1, DPYD, DUSP2, DUSP6, DYNLT5, DYRK3, DYSF, E2F6, ECE1, EHD3, ELAPOR1, EMCN, EPAS1, EPN2, ETV3, F2R, FABP4, FAM76A, FBLN5, FCGR3A, FCGR3B, FCRL6, FFAR2, FGD3, FN1, FOS, G0S2, GADD45A, GADD45B, GADD45G, GALNT7, GARIN1A, GGNBP2, GIMAP1, GIMAP6, GLUL, GPCPD1, GPX1, GZMM, H3C13, HAPSTR1, HAS1, HBEGF, HCAR3, HSCB, HSPA1A, HSPA1B, HSPA6, HSPH1, ID2, IER2, IER5, IFI27, IGFBP5, IL11RA, IL1R2, INPP5D, IQGAP2, IRS2, ITGB4, JUNB, KANK3, KBTBD7, KCNA3, KCNJ15, KIAA1549, KLF10, KLF9, KMT5B, LAMA4, LTB, LTBR, MAP3K8, MBLAC2, MCL1, MCOLN1, MED10, MERTK, MGAM, MGMT, MIMS2, MMP25, MPHOSPH8, MPV17L2, MSMP, N4BP1, NBN, NBPF1, NFKBIA, NHERF2, NLRP3, NNMT, NOL3, NOTCH4, NR4A1, NUPR2, OSBP2, OTUD1, PACSIN2, PDE2A, PDGFA, PHKG1, PHOSPHO1, PHRF1, PI3, PIGV, PIK3IP1, PIP4K2A, PLAT, PLK3, PLVAP, PNKP, PPP1R3B, PRF1, PRRG2, PRRG3, PRRT1, PRSS23, PSMD4, PTGDR, PTGER4, PURA, PXMP4, RAB27A, RALBP1, RAMP3, RAPGEFL1, RASIP1, RCBTB2, RDH5, RENBP, RGS16, RGS2, RHOQ, RILPL2, RMI1, RNASE1, RRAGB, RTF1, RUFY1, RXRA, S1PR4, SAT1, SCML4, SCN1B, SEC23B, SEMA3F, SERPINE1, SERTAD3, SFT2D3, SH2D3C, SIK1, SLA, SLC11A1, SLC25A24, SLC26A11, SLC2A14, SLC2A3, SLC30A1, SLC4A5, SMARCA1, SMG1, SNAI3, SOCS1, SOD2, SPARCL1, SPRY1, STEAP4, STRN, TACC3, TAMALIN, TAX1BP3, TGFBR3, TMT1A, TMUB1, TNFAIP3, TNFRSF14, TNFRSF4, TNS2, TNXB, TPPP3, TRANK1, TSC22D2, TSPAN2, TTC9C, TUBA4A, VNN2, VPS36, WDR45B, XPO6, ZBTB1, ZFAND5, ZFP36, ZFP64, ZMYND8, ZNF140, ZNF512, ZNF599, ZSCAN18

Column: 41467_2022_35192_MOESM6_ESM.xlsx-Sheet_1-Unnamed_7
Caption: healthy older adults and MDS patients (C7, C8) (Fig. 1f and Supplementary Data file **S2**)  Supplementary Data file S2
Genes (168): ADRM1, AGA, AGBL5, ATP5F1C, ATP5F1E, BCAP29, BLCAP, BNIP1, BTF3, BZW2, CAPN15, CCDC59, CDAN1, CDC26, CDC73, CENPW, CERS2, CHD1L, CMSS1, CNOT9, COMMD9, COPS3, COXFA4, CPSF7, CSDE1, CSTF3, CWC15, CYB561A3, DBI, DDX41, DDX51, DHX30, DHX57, DISP1, DNM1L, DOP1A, DRG2, DUSP10, EAF2, EBP, EIF3I, ELP4, EMD, EMSY, ESYT1, EXOSC6, EXOSC9, FAM204A, FASTK, FKBP14, FUCA2, GMFG, GPATCH11, GPI, GTF3C4, H1-10, H1-2, HDAC3, HMGCR, HNRNPH3, IMMP1L, IMMT, INTS14, KDM1A, KIAA1328, KLHL8, LDAF1, LIN7C, LLPH, LMBRD2, LSM1, M6PR, MAP3K4, MAPK14, MCRS1, METAP1D, MRE11, MRPL22, MRPL40, MTMR9, NAT14, NDUFB4, NDUFS4, NGDN, NOL10, NPC2, NPW, NUP160, OAF, OST4, PARVB, PBDC1, PDLIM1, PEMT, PHF3, PIAS2, POLDIP2, POLR2G, PRODH, PRPF18, PRRC1, PSMB1, PSMC1, PSMC2, RAB34, RABL3, RBMX2, RBX1, RNF181, RPL30, RPL37A, RPS13, RPS20, RPS25, RPS29, RPS7, RSRC1, SAP18, SCML2, SEC62, SETD2, SETDB1, SF3A3, SF3B2, SH3TC1, SLC25A27, SLC25A38, SMG7, SMIM11, SMIM24, SMYD2, SNRPD3, SNW1, SREBF1, SRGAP2, SS18L2, SSB, STOML2, SUMF2, SUPT20H, TATDN2, TBC1D13, TCEAL4, THYN1, TMED4, TMEM179B, TMEM258, TNPO2, TOR1AIP2, TOR2A, TP53, TRIM5, UBAP2L, UBE2T, UBL5, UQCRH, UQCRHL, VAMP8, VAT1, VPS4A, WDPCP, ZC3H8, ZNF787, ZNF880, ZNG1A, ZNG1B, ZNG1E, ZNG1F

Column: 41467_2022_35192_MOESM8_ESM.xlsx-Fig_2b-Normalized_expression_of_genes_with_known_roles_in_the_development_of_myeloid_malignancies
Genes (22): ABCC1, ADA2, BHLHE41, CBL, CD9, CDK6, CLU, CORO1A, CTBP1, LSP1, MCM4, MCM5, MCM7, MMP2, MPO, MT1F, PTP4A3, SMC3, SNRPN, TAL1, TGFB1, TRIB1

Column: 41467_2022_35192_MOESM8_ESM.xlsx-Fig_2c-Normalized_expression_of_several_genes_from_figure_2b
Genes (5): ADA2, MCM4, MCM7, MMP2, TRIB1

Column: 41467_2022_35192_MOESM8_ESM.xlsx-Fig_2f-Normalized_expression_of_several_genes_from_C3
Genes (5): DDIT3, EBF4, RELA, SERTAD2, ZNF219

Column: 41467_2022_35192_MOESM8_ESM.xlsx-Fig_3b-Unnamed_1
Genes (353): ACTN2, ADD2, AGAP2, AMER1, ANKRD18A, ANKRD18B, AP5B1, APBB1, APRT, ARFRP1, ARID5B, ARL9, ARPIN, ARRDC3, ASB12, ASIC4, ATAD3B, ATF5, ATG14, B3GALT4, B4GALNT4, BAIAP2L2, BBIP1, BBS1, BIRC6, BLVRB, BMAL2, C1orf35, C1orf50, C1orf54, C1orf56, C1orf74, C2orf72, CA11, CACNG8, CAMK1, CAPN5, CAPN7, CAPZB, CARD16, CARMIL2, CASP1, CBS, CCDC181, CCDC61, CCHCR1, CCL4L2, CCS, CCT8L2, CD226, CD6, CD7, CEP131, CEP55, CFAP263, CHMP4C, CLMN, CLN8, CLNK, CNNM1, COG8, COL23A1, COL5A1, COLEC11, CPEB3, CPLX1, CPNE3, CSF2RA, CTNNBL1, CTSB, CXCL2, CXCL8, CYS1, DAB2IP, DDIT3, DHRS3, DHRS7B, DIXDC1, DNAJB2, DNAJB4, DNAJC5, DNPH1, DOC2A, DOCK10, DOCK6, DRC12, DRICH1, DYNC2H1, EBF4, EDF1, EGR1, EHBP1L1, EID2, EIF2B2, EPS8, ERLN, ETFB, EXOSC5, F2RL2, FAM133A, FAM171A2, FAM184A, FAM47E, FAM50A, FAM50B, FANCI, FASTK, FBXL19, FBXL8, FCN3, FHDC1, FIS1, FITM1, FKBP2, FN3K, FNDC10, FOXO4, FOXRED2, FUOM, FUT7, FZD1, GALK1, GALNT7, GCHFR, GINS1, GIPR, GMDS, GMIP, GNA11, GOLGA2, GTPBP10, H1-5, H2AJ, HAGHL, HDGFL2, HIP1R, HNMT, HNRNPUL2, HPGDS, HRAS, HRH4, HRK, HUNK, ICAM5, IFITM10, IFT140, IFT43, IGF2R, IGLON5, IKBKE, INIP, INTS6, IQCN, ISL1, ISOC2, ITGA2, ITPKA, JAG1, KCNC4, KCNG1, KHK, KLC1, KLC2, KLC3, KRTCAP3, LACC1, LBX2, LDLRAP1, LIN52, LMNB2, LPAR1, LRRC2, LRRC3, LRRC43, LRRCC1, LSM11, LTA4H, LY9, LYSMD4, LYZ, MADCAM1, MAGI2, MAN2B1, MAP3K2, MAST3, MBD3, MCAT, MCC, MCEE, MDH1B, MFAP2, MGAT3, MGAT4A, MNS1, MOXD1, MRPL55, MS4A7, MT1F, MTMR8, MVB12B, MYH14, MYO18A, MZT2A, MZT2B, NAT14, NCAPG, NCF1, NCK1, NDUFS6, NELFB, NEO1, NEURL1, NEURL4, NFATC4, NFKBIL1, NGRN, NHP2, NIPA1, NME8, NOS1, NOSIP, NPAS1, NR1D1, NR3C2, NSFL1C, OASL, OPLAH, ORMDL3, PACSIN3, PAIP2B, PALM, PALM3, PCDHB1, PDE5A, PDE6D, PDE9A, PDXK, PDZD4, PELI1, PEX11G, PEX16, PGPEP1, PHPT1, PHRF1, PIGX, PKD1, PLCD4, PLEC, PLK3, PLTP, POLN, POLR2I, PPFIA3, PPP1R12C, PPP2R5B, PQBP1, PRDX5, PREX2, PRF1, PRKCZ, PROB1, PROC, PRPF31, PRX, PTPA, PTPRN2, PTRH1, PYGB, RAB10, RAB11FIP1, RAB11FIP3, RDH11, RGL3, RHAG, RHBDD3, RIBC2, ROBO1, RPL34, RPP40, RPS15A, RPS6KB2, RUMY3, SEPTIN4, SHF, SHROOM4, SIL1, SLC27A2, SLC27A3, SLC38A12, SLC7A11, SLC8A3, SLFN13, SLX9, SMIM1, SNAP47, SNF8, SNX25, STARD10, STX2, SULT4A1, SUPT6H, TAF1B, TAFA5, TARS3, TBCD, TBCK, TEDC1, TELO2, TFPT, THAP10, TM2D3, TMC4, TMEM102, TMEM141, TMEM160, TMEM190, TMEM255A, TMEM72, TMTC4, TMUB1, TNIP2, TNNC2, TNNT1, TNNT3, TRAPPC14, TRIM37, TRMU, TROAP, TRPC6, TSKS, TTC38, TTK, UCK1, UNKL, UQCC3, USP25, VAV2, WDR45, WDR46, WNK2, ZHX3, ZNF184, ZNF316, ZNF486, ZNF559, ZNF584, ZNF586, ZNF614, ZNF626, ZNF628, ZNF658, ZNF677, ZNF768

Column: 41467_2022_35192_MOESM8_ESM.xlsx-Fig_5b-Normalized_expression_of_erythroid_differentiation_and_stem_cell_genes_of_CD34_cells_at_different_time_points_of_erythroid_differentiation
Genes (8): ALAS2, ANKRD37, HBB, HMBS, HOXB3, NDN, PPOX, SCMH1

Column: 41467_2022_35192_MOESM8_ESM.xlsx-Fig_5d-Gene_expression_trends_of_early_hematopoietic_progenitor_genes_and_erythroid_differentiation_factors
Genes (6): CBFB, HBA2, HBM, MIMS2, SEC61A1, WDR18

Column: 41467_2022_35192_MOESM8_ESM.xlsx-Fig_6e-Unnamed_6; 41467_2022_35192_MOESM8_ESM.xlsx-Suppl_S7f-Unnamed_6
Genes (16): ATG101, ATXN7L2, CNNM3, CSDC2, FURIN, HMOX1, INPP5B, KDM4A, KLHL21, LYST, PIM1, RNF103, S100P, SLC1A5, SLC7A5, SMG7

Column: 41467_2022_35192_MOESM8_ESM.xlsx-Fig_S2b-Genes_from_C1_involved_in_the_modulation_of_immune_response_and_activation_of_the_NF-Kß_pathway
Genes (5): IL1R1, NFKBIL1, NOD2, RELB, RIPK2

Column: 41467_2022_35192_MOESM8_ESM.xlsx-Fig_S2c-Genes_from_C2_related_to_DNA_damage
Genes (5): BRCA1, BRCA2, CHEK1, FEN1, UNG

Column: 41467_2022_35192_MOESM8_ESM.xlsx-Fig_S2f-Normalized_expression_of_genes_from_C6_involved_in_DNA_repair
Genes (5): CKAP5, FANCA, TOP3A, UHRF1, USP10

Column: 41467_2022_35192_MOESM8_ESM.xlsx-Fig_S3g-Normalized_expression_of_genes_involved_in_heme_metabolism
Genes (6): ADD2, FN3K, GCLM, HBB, HMBS, SPTB

Column: 41467_2022_35192_MOESM1_ESM.pdf-75-Unnamed_0
Caption: y/o, range = 51–87 y/o (MDS_1-MDS_12) were analyzed using low-input RNA-seq (Fig. 1b and **S1a**)  Supplementary information
Genes (10): CD14, CD19, CD34, CD38, FCGR1A, FUT4, MME, PTPRC, TFRC, THY1
